Paper: PMC12896775
Source: Rummagene, which extracts columns of genes from supplementary tables. Genes are given as human symbols even where the study used another organism, and not in the table's order.

Column: cells-15-00216.nxml-Table_1-Gene
Genes (17): ABCB11 ACTB ALB CD163 CD68 CYP2C19 CYP2D6 CYP3A4 EPCAM HNF4A IL6R ITGAM KRT19 LGR5 SLC10A1 SOX9 STAT3
